Paper: PMC12432667
Source: Rummagene, which extracts columns of genes from supplementary tables. Genes are given as human symbols even where the study used another organism, and not in the table's order.

Column: tcr-14-08-4720.nxml-Table_4-Items
Genes (18): STING1 IL6R TNFRSF14 KDR HLA-B TGFBR1 CXCL12 TNFRSF4 HLA-C CTLA4 TAPBP CD274 HLA-DMA LGALS9 TAP1 TNFRSF18 HLA-A BTLA

Column: tcr-14-08-4720-supplementary.pdf-1-Gene_name
Genes (41): FAM25C GARIN3 FAM3C RUMY1 FAM3D FAM53B FAM47A FAM47C FAM9C RUMY2 FAM13B FAM43A GARIN6 GARIN1B FAM50A GARIN5B FAM50B FAM47B FAM9A FAM47E FAM3B FAM25A FAM9B FAM53C GARIN2 FAM25G FAM43B GARIN4 FAM8A1 FAM3A FAM13A GARIN5A FAM32A FAM20B FAM53A FAM13C FAM24B FAM20C FAM24A GARIN1A FAM20A

Column: tcr-14-08-4720-supplementary.pdf-2-Gene_name
Genes (40): FAM81A FAM90A1 EEIG2 FAM111B FAM110D SACK1G SACK1C TSLIG3A FAM111A VCF2 RUMY4 FAM114A1 FAM89A SACK1D SACK1H FAM89B VCF1 FAM110A FAM110C SACK1E SACK1F FAM76A FAM91A1 FAM76B FAM107B FAM110B FAM78B EEIG1 TSLIG3C FAM81B SACK1B FAM78A FAM117A TSLIG3B FAM114A2 SACK1A FAM86B2 FAM107A FAM86B1 RUMY3

Column: tcr-14-08-4720-supplementary.pdf-3-Gene_name
Genes (40): FAM120C PABIR2 FHIP1A PABIR1 HYCC1 FAM120A FAM131B NALF2 FAM124A SIRAL2 FAM120AOS FAM151A FAM163A FAM133A FHIP2B FAM135A FHIP2A FAM124B FAM161B FAM162A FAM117B TIMCC FAM149A FAM135B FAM153A FAM131A FHIP1B FAM131C FAM156B FAM151B FAM120B FAM162B PABIR3 FAM156A FAM161A NALF1 HYCC2 FAM149B1 SIRAL1 FAM133B

Column: tcr-14-08-4720-supplementary.pdf-4-Gene_name
Genes (41): FAM174A FAM177B FAM180B FAM181B FAM169A FAM187A FAM185A FAM180A FAM168B FAM181A FAM193B FAM178B FAM177A1 FAM163B FAM167A ZBED11 FAM186B FAM199X FAM171A2 CIMIP2A FAM170B FAM167B FAM171A1 ENTREP2 ZBED8L FAM168A FAM171B ENTREP3 FAM184B CIMIP2B FAM174C FAM187B FAM193A ENTREP1 FAM184A FAM170A ARB2A FAM186A FAM174B CIMIP2C CFAP144

Column: tcr-14-08-4720-supplementary.pdf-5-Gene_name
Genes (43): FAM216A FAM219B FAM229B FAM240A SPATA31F1 FAM234B SPATA31F3 FAM222B FAM241A C21orf140 ATOSA MIMS1 FAM241B FAM237A FAM219A FAM229A FAM237B FAM222A FAM236B FAM240C FAM209A FAM228B MIMS2 FAM216B FAM236D ATOSB FAM209B FAM227B FAM236A FAM221B FAM221A FAM227A FAM234A FAM228A FAM246A FAM204A FAM217A FAM240B LOC102723451 SLX9 FAM217B FAM220A FAM236C
